Gene lists read by software from the paper's tables and supplementary files (Rummagene). Names were converted to human gene symbols, whatever the organism studied; row order is not kept.

Genes (23): ADAMTS1, ARHGAP20, ARID5B, CDK19, CRISPLD2, F3, FKBP5, FLRT2, HAS2, JUN, KCTD11, NEBL, NR1D2, PDLIM1, PPP1R15B, PTGS2, PTK2B, PTX3, RGS2, RUNX1, SLCO2A1, TNS1, TRIB1
Column: v1.xml-Table_3-Gene_Symbol

Paper: PMC11922626
